Gene lists read by software from the paper's tables and supplementary files (Rummagene). Names were converted to human gene symbols, whatever the organism studied; row order is not kept.

Genes (43): CDKN2C, CCL1, TNFSF13, CDK2, CDKN2A, RAD51, BRCA1, CCNA2, IL26, CDKN1A, XAB2, BRIP1, SPARC, IL6ST, XPA, CDK7, EZR, CCNB1, DDIT3, CHEK1, BGLAP, ACTB, RND3, GADD45G, TAGLN, TGFA, H2AX, ITGA2, MDM2, SPP1, TIMP1, RBL1, CASP1, COL3A1, XRCC2, GADD45A, CREG1, CDKN2B, CTSK, BARD1, EXO1, PMS1, FEN1
Column: 204_2020_2946_MOESM1_ESM.docx-0-Gene
Caption: Supplementary file1 (DOCX 736 KB)

Paper: PMC7870771
